Paper: PMC3909763
Gene lists read by software from the paper's tables and supplementary files (Rummagene). Names were converted to human gene symbols, whatever the organism studied; row order is not kept.

Column: jcav05p0086.nxml--Target
Caption: of the main clinical trials with biological agents in advanced cervical cancer and Table **2**  Ongoing clinical trials of targeted agents in cervical cancerMultikinaseVEGFVEGF and FGFREGFRTRAIL-R1PARPWEE1CTLA-4
Genes (5): CTLA4, EGFR, TNFRSF10A, VEGFA, WEE1
